Paper: PMC8343268
Source: Rummagene, which extracts columns of genes from supplementary tables. Genes are given as human symbols even where the study used another organism, and not in the table's order.

Column: 5554436.f2.docx-0-SFRP2
Caption: Table 2: differential genes between cluster 1 and cluster 2  Click here for additional data file
Genes (28): ABCC3 ACTL6B ANXA1 ATP2B3 ATP8A2 C1QL3 C7orf57 CABP1 CACNG2 CACNG3 CALY CAMK2A CBLN1 CBLN2 CCK CCKBR CDH18 CDH9 CHI3L1 COL8A1 HOXA1 HOXA7 IRX5 KCNK3 RTP5 SERPINA5 SHOX2 TMT1B

Column: 5554436.f2.docx-0-CDK5R2
Caption: Table 2: differential genes between cluster 1 and cluster 2  Click here for additional data file
Genes (29): AMER3 CELF4 CHGA CHI3L2 CHRM1 CKMT1A CLEC5A CP CPLX2 CSMD3 CTXN3 CUX2 DACH2 DDIT4L DDN EGR4 EIF4E1B FAM163B GABRA1 GABRA4 GABRB2 GABRG2 GLP1R GLRA3 GPR26 GPR6 GRIN1 GRIN3A TAFA1

Column: 5554436.f2.docx-0-GRM4
Caption: Table 2: differential genes between cluster 1 and cluster 2  Click here for additional data file
Genes (27): HOXA10 HOXA4 HOXA5 HPD HRH3 HTR1A HTR5A IGFN1 INA INSM2 IQSEC3 JPH3 KCNB2 KCNC2 KCNT1 KCNV1 KLK7 KLRC2 L1CAM LHX5 NSG2 NWD2 NYAP2 PLPPR3 RBFOX3 SHISAL1 TESPA1

Column: 5554436.f2.docx-0-LRTM2
Caption: Table 2: differential genes between cluster 1 and cluster 2  Click here for additional data file
Genes (29): LTF MAL2 MPPED1 MYT1L NEFL NEFM NELL1 NEUROD2 NEUROD6 NGB NRGN OSR2 PACSIN1 PCSK2 PDPN PRKCG PRLHR PVALB RIMS2 SCRT1 SCRT2 SLC12A5 SLC17A6 SLC17A7 SLC1A6 SLC30A3 SLC47A2 SLC6A7 SLC8A2

Column: 5554436.f2.docx-0-SNAP25
Caption: Table 2: differential genes between cluster 1 and cluster 2  Click here for additional data file
Genes (27): SMIM43 SNAP91 SNCB SOHLH1 SPHKAP SPOCD1 SRPX2 SRRM4 SSTR1 STYK1 SULT4A1 SVOP SYCE1 SYN2 SYT13 SYT4 TLX1 TMEM132D TNNT2 TRIM67 UNC13C VSNL1 VSTM2A WDR38 WNT7B WSCD2 XKR7

Column: 5554436.f4.docx-0-Supplementary_Table4_The_11-gene_IRS_related_signature_1
Caption: Table 4: the 11-gene IRS-related signature  Click here for additional data file
Genes (11): ABCC3 CHI3L1 COL8A1 HOXA1 HOXA7 IRX5 KCNK3 SERPINA5 SFRP2 SHOX2 TMT1B

Column: 5554436.f1.docx-0-Endoplasmic_reticulum-related_stress_genes
Caption: Table 1: integrated stress response-related genes  Click here for additional data file
Genes (135): ACADVL ADD1 AGR2 AMFR ARFGAP1 ASNS ATF3 ATF4 ATF6 ATF6B ATP6V0D1 BAK1 BAX BCL2L11 BFAR BHLHA15 BOK CALR CALR3 CANX CCL2 CCND1 CDK5RAP3 CLGN COPS5 CREB3 CREB3L1 CREB3L2 CREB3L3 CREB3L4 CREBRF CTDSP2 CTH CUL7 CXCL8 CXXC1 DAB2IP DCTN1 DDIT3 DDX11 DERL1 DERL2 DERL3 DNAJB11 DNAJB9 DNAJC3 EDEM1 EIF2AK2 EIF2AK3 EIF2S1 EP300 ERN1 ERO1A EXTL1 EXTL2 EXTL3 FGF21 FICD FKBP14 GET3 GFPT1 GOSR2 GSK3A GSTT1 HDGF HERPUD1 HERPUD2 HOXB3 HSP90B1 HSPA5 HYOU1 IFT140 IGFBP1 INTS9 KDELR3 KLHDC3 LAMA1 LHFPL4 LMNA LTO1 MAVS MBTPS1 MBTPS2 MFSD12 MRGPRF MTOR MYDGF NCK1 NCK2 NFE2L2 NICN1 NT5C2 NUPR2 OXTR PARP8 PBLD PICK1 PLA2G4B PLEKHG5 PMAIP1 PREB PRKD1 PROCA1 PYGB REXO5 RHBDD2 RPTOR RRAGD SERP2 SESN2 SFXN3 SIRT1 SLC25A23 SLC39A4 SLC45A3 SNX21 SREBF2 SRGAP3 SSR1 SULT1A4 TBL2 TLN1 TM7SF2 TP73 TTC12 TYK2 USP33 VAPB VPS33B WDR59 WNT4 XBP1 XPR1 YPEL4 ZHX3

Column: 5554436.f1.docx-0-Viral_infection-reatled_genes
Caption: Table 1: integrated stress response-related genes  Click here for additional data file
Genes (135): ABCA4 ABL1 ACAA1 ACAT2 ACBD4 ADAM33 ADAMTS6 AGFG2 AGTR1 AHSP ANGPTL2 APCDD1 APH1B AR ARVCF ATP8B2 BANK1 BMF BMP4 BTBD2 BTNL9 C17orf75 CAMKK1 CANT1 CBX2 CCDC61 CD248 CD300LG CD5L CENPH CENPP CFAP96 CHDH CHIC1 CHRDL2 CHST12 CLDN22 CNIH2 CNTLN COMMD9 COX6B2 CPT1C CTIF CUBN CYB561A3 CYP27A1 CYP2E1 CYP2F1 DDAH2 DHODH DLG2 DLK2 DYNC2LI1 DZIP1L ECHDC3 EDEM2 EGLN2 EMCN FABP4 FCSK FGD5 FGFR2 FKBP1B FMO5 FNDC10 FZD2 GANC GJA4 GLIS2 GNPDA1 GREB1L GRIK5 GRK4 HCAR1 HSCB INHA KLF15 LGI4 LTC4S MARVELD1 MFSD11 MMS19 MTMR3 MYOD1 NDE1 NPR2 NUAK2 OSR2 PAQR4 PARP6 PDK4 PHAF1 PIK3R1 PIK3R4 PLEKHA7 POU4F1 PPP2R5B PRKAA2 PXMP4 RACK1 RDM1 RNF152 RRAGC SACK1D SERP1 SESN1 SH3GLB1 SKI SLC38A3 SLC38A9 SNN SPMIP3 SPOCK2 SPRING1 SREBF1 SRPRB SULT1A3 SYT17 SZT2 TBL2 TFAP2E TNS2 TRPC3 TSPYL2 TUSC2 UPP1 VHL WDR45B WDR90 WIPI1 WNT2B XBP1 ZBTB17 ZFTA ZFYVE19

Column: 5554436.f1.docx-0-Nutrient_deprivation-related_genes
Caption: Table 1: integrated stress response-related genes  Click here for additional data file
Genes (135): AKR1C3 ALB AMBRA1 AOC1 ASNS ATF3 ATF4 ATG14 ATG5 ATG7 BCL2 BECN1 BECN2 BHLHA15 BMPR2 CADPS2 CARTPT CDKN1A CLEC16A COMT CPEB4 CTSV DAP DAPL1 DEPDC5 DNAJC15 DSC2 EHMT2 EIF2AK2 EIF2AK3 EIF2AK4 EIF2S1 ELAPOR1 FADS1 FAS FBXO22 FNIP1 FOXA3 FOXO1 GABARAP GABARAPL1 GABARAPL2 GAS2L1 GAS6 GBA1 GCN1 GLUL GUCY1B1 HFE HIGD1A HNRNPA1 HNRNPL HS1BP3 HSPA5 HSPA8 IFI16 IL20RB IMPACT INHBB ITFG2 JUN KCNC1 KICS2 KLF10 KPTN KRT20 LAMP2 LARS1 LENG8 LRRC17 LRRK2 MAP1LC3A MAP1LC3B MAP1LC3B2 MAP1LC3C MAP3K5 MAP6 MAPK1 MAPK3 MAPK8 MARS1 MAX MESP2 MIOS MMP11 MYH13 MYO7A NPEPL1 NPRL3 OPHN1 PABPC5 PARP16 PCSK9 PDIA6 PEPD PIK3C3 POLI PPP1R15B PRKAA1 PRRG3 PTPN2 RASGRF2 RIPOR1 RRAGB RUNX1T1 SAMTOR SEH1L SELENOS SFRP1 SKA2 SLC29A3 SLC38A2 SNCAIP SPICE1 SRD5A1 SRPRA STC2 STK26 STUB1 TATDN2 TCF19 TNRC6C TP53 TPP1 TRMU TTC38 USP54 WDR13 WDR45 WFS1 WIPI2 WRN YOD1 ZFP30 ZFYVE1

Column: 5554436.f1.docx-0-Redox_homeostasis-related_gene
Caption: Table 1: integrated stress response-related genes  Click here for additional data file
Genes (134): APEX1 CYBA CYBB DDIT3 DLD DNAJC10 DNAJC16 EGLN2 ERO1A ERO1B ERP44 GCLC GLRX GLRX2 GLRX3 GLRX5 GPX1 GRXCR1 GSR GTF3C1 HOXD9 HVCN1 IFT46 ISLR2 KRIT1 LASP1 LOXL3 LPO LYPLAL1 MERTK MITF MPO MRNIP MYBBP1A NCF1 NCF2 NCF4 NFE2L2 NHLRC2 NME8 NME9 NNT NOS1 NOS2 NOS3 NOVA1 NPRL2 NQO1 NXN NXNL1 OLFML1 P4HB PABPC4L PCK1 PCSK7 PDIA2 PDIA3 PDIA4 PDIA5 PDIA6 PDILT PIK3C2B PLEKHH3 PPM1D PPP1R15A PRDX1 PRDX2 PRDX3 PRDX4 PRDX5 PRDX6 PRR12 PTGES2 PTPN1 QSOX1 QSOX2 RAC2 RALB RANBP6 RHEBL1 RRAGA RRP8 SCO2 SEC31A SELENOS SELENOT SESN3 SH3BGRL3 SHC1 SIRT2 SLC11A1 SLC27A1 SLC2A1 SLC39A5 SLC46A3 SNX33 SRPX2 STC2 STK24 SYVN1 TCAF1 TMEM33 TMX1 TMX2 TMX3 TMX4 TNFRSF25 TNRC6A TRIM37 TTC21B TXN TXN2 TXNDC11 TXNDC12 TXNDC15 TXNDC16 TXNDC2 TXNDC5 TXNDC8 TXNDC9 TXNL1 TXNRD1 TXNRD2 TXNRD3 UCN2 VCP VSIG4 WDR24 WIPI1 WNT9B YIF1A ZBTB8A ZC3H12A ZNF862
